Paper: PMC4534066
Gene lists read by software from the paper's tables and supplementary files (Rummagene). Names were converted to human gene symbols, whatever the organism studied; row order is not kept.

Column: 13073_2015_197_MOESM8_ESM.xlsx-Sheet1-Additional_File_8_daSNVs_in_ACMG_genes_where_inadequate_coverage_was_observed_among_at_least_1_platform
Genes (41): PMS2, SDHC, PTEN, BRCA1, MYBPC3, FBN1, MSH2, TP53, COL3A1, ACTC1, LDLR, BRCA2, TNNI3, NF2, TNNT2, DSP, TSC2, MLH1, SCN5A, APC, STK11, RET, RYR1, KCNH2, DSG2, TGFBR1, MYH7, RB1, KCNQ1, MSH6, PCSK9, LMNA, GLA, SDHD, MEN1, ACTA2, APOB, MUTYH, TSC1, RYR2, SDHB

Column: 13073_2015_197_MOESM8_ESM.xlsx-Sheet1-Unnamed_13
Genes (39): KCNH2, MLH1, COL3A1, TNNI3, LDLR, RYR2, SDHC, ACTA2, MSH2, TGFBR1, TP53, RB1, TSC2, ACTC1, MYH7, SDHD, PTEN, BRCA1, APC, DSP, RYR1, SDHB, LMNA, MYBPC3, FBN1, KCNQ1, MSH6, PCSK9, MEN1, APOB, PMS2, TSC1, MUTYH, TNNT2, STK11, RET, GLA, BRCA2, NF2
